Paper: PMC11316847
Source: Rummagene, which extracts columns of genes from supplementary tables. Genes are given as human symbols even where the study used another organism, and not in the table's order.

Column: v1.xml-Table_1-Name_Color_Coding
Genes (6): CD44 GLI1 IGF1 KRT5 KRT8 MMP9
